Source: Rummagene, which extracts columns of genes from supplementary tables. Genes are given as human symbols even where the study used another organism, and not in the table's order.

Genes (52): AGPAT3, AGPAT5, AHR, AIF1, ALOX12, ALOX15, ALOX5, CD68, CERS1, CERS2, CHURC1, CRX, CSF1R, CSPG4, ELOVL2, ELOVL4, ELOVL5, FAAH, FABP3, FABP5, FABP7, FADS1, GAPDH, GFAP, GPAM, GPAT4, GTF2IRD1, IKZF1, IL1B, IL6, ING4, KLF4, KLF6, LPCAT2, MAG, MBP, MGLL, MYOG, MZF1, NFATC2, OLIG2, PDGFRA, PLA2G4A, PTGS1, PTGS2, SOX10, TFAP2A, TGFB1, TNF, TUBB3, ZBTB14, ZNF333
Column: suppulementary_information_bhaa236.docx-1-Gene_Symbol
Caption: (Alabaster, AL, USA). More detailed information on the lipid standards is provided in the **Supplementary Material**  Click here for additional data file

Genes (10): ALOX15, ALOX5, ELOVL2, FABP3, GPAT4, LPCAT2, MGLL, PLA2G4A, PTGS1, PTGS2
Column: suppulementary_information_bhaa236.docx-3-8
Caption: (Alabaster, AL, USA). More detailed information on the lipid standards is provided in the **Supplementary Material**  Click here for additional data file

Genes (6): AIF1, CD68, CSF1R, IL1B, TGFB1, TNF
Column: suppulementary_information_bhaa236.docx-5-Unnamed_0
Caption: (Alabaster, AL, USA). More detailed information on the lipid standards is provided in the **Supplementary Material**  Click here for additional data file

Paper: PMC7727339
